Paper: PMC9008022
Gene lists read by software from the paper's tables and supplementary files (Rummagene). Names were converted to human gene symbols, whatever the organism studied; row order is not kept.

Column: 41392_2022_946_MOESM1_ESM.xlsx-Supplementary_Table_2-Unnamed_6
Caption: the discovery cohort were analyzed with 10× Genomics scRNA-seq (Fig. 1a and Supplementary Fig. **S1a, b**)  Supplementary Table
Genes (318): CDC20, BEX2, PPIC, CALD1, CCL2, TMEM238L, TP53I3, MUC21, MAB21L4, DLK2, SCEL, PRDM1, MSN, BCAM, BIRC3, MBOAT2, PCDH7, B3GNT8, THSD4, NUDT8, TOP2A, PIM1, NTRK2, MGLL, MYADM, IL1R2, TMEM154, CHD1, TM7SF2, NINJ1, ST14, MALL, AKR1B10, CCN1, GBP1, TM2D3, TPBG, CKB, NFIB, FCGRT, CCDC34, SMIM5, CRTAP, CDK1, CLCA2, RAB32, SPRR2A, WNT10A, PCNA, CLIC3, CDKN2B, RRM2, NAPRT, GRPEL2, SRCAP, FST, FAM3B, GAMT, FERMT2, LAMC2, SULT2B1, DEGS2, LAPTM4B, COL17A1, GRHL1, GCLC, RRM1, RPS6KB2, TNNT1, CPE, TFAP2B, NUSAP1, KLK12, NECTIN4, ABCE1, ERBB3, BICDL2, CES1, STN1, RPA3, HSPA2, GRHL3, BST2, C6orf132, DST, RRAD, CEACAM6, NMU, IFITM2, CXCL2, LGALSL, TP53AIP1, SHMT1, SF3B3, ENDOU, GLIPR1, ADORA2B, BMP2, TJP1, TACC1, EMP3, SLC16A1, PCLAF, ALDH3B2, CH25H, SERPINB3, MATN2, APP, NUDT1, UBE2C, RAB11FIP1, PPP1R7, MAD2L1, MAGED2, SOX4, PRSS27, MT1G, MKI67, CERS4, ARL4C, POLR1G, PRC1, RBPJ, NTF3, EDN1, SPRR1B, LCN2, TXNIP, LYNX1, LYAR, GPATCH4, CXCL17, ITM2A, IFNGR1, NRP2, GEM, DCAF13, PAFAH1B3, FBXW7, TMEM237, A2ML1, CDIP1, GDPD3, GIPC1, CMAS, TYMS, CNN3, CREBRF, PAK1IP1, CDKN3, CENPW, CLCA4, TGM1, SDCBP2, MYL9, CES2, POLR1C, C6orf141, LGALS7B, IGFL1, CLU, MOXD1, PRXL2C, CTNNAL1, MMP24OS, SLC39A1, DUSP14, LY6G6C, SLC7A5, ZNF185, NCCRP1, RAB34, KLK13, GJB6, LAMB3, PLAU, PPL, CDH3, CAV1, TUBA4A, KRT6C, BOC, SNCA, LGALS1, UBALD1, NCBP2, MCM7, SPRY2, CDA, CCND2, MXD1, BIRC5, TMEM40, TK1, DUSP5, DCN, ANXA3, GPX3, ISOC1, CTSC, PSAT1, TIMP1, UGCG, PTTG1, ECM1, DBNL, PTHLH, RHOV, SERPINB4, DYNLT3, CAVIN1, CYSRT1, SERPINB6, SERPINB13, CITED2, TNC, OVOL1, SOCS3, PI3, DDIT4, SLC6A6, NUDT4, SERPINB2, ASS1, TNS4, CXCL3, SYT8, RTL8C, SPRR2E, KPNA2, HPGD, SOX9, LAMA3, BOLA3, SMAGP, TXLNG, SERPINE2, ERO1A, ASPG, CALML5, ATRX, TMPRSS11E, PFKFB3, TMEM79, FBLIM1, SRSF1, RRS1, VIT, SBSN, TNFRSF21, FAM3D, RAB30, IGFBP5, WLS, COXFA4L2, STOM, TXNRD1, TIMM8A, ZNF750, DUSP6, FBXO2, CXCL8, GSTA1, KRT6B, ADIRF, NEDD9, CCNB2, CCNB1IP1, NIP7, PDLIM3, GPR15LG, NPPC, KIAA0040, DKK3, FAM25A, HS3ST1, CTSV, CENPH, SMC4, IVL, ANKRD22, VPS25, POLR1E, BNIPL, CXCL14, EVA1C, CENPM, NUCB2, DNMT1, PNO1, TPRG1, BCL7C, PRSS22, CCNB1, LITAF, C1R, CST6, EPS8L2, NAGK, IRF1, PMM1, CENPF, MLF1, SPARCL1, STMN1, LSP1, TPPP3, CYBRD1, NIBAN2, NOPCHAP1, TMEM106C, EVPL, SELENOM, TGM3, PTRH2, DMKN, DEGS1, HILPDA

Column: 41392_2022_946_MOESM1_ESM.xlsx-Supplementary_Table_3-Unnamed_8
Caption: the discovery cohort were analyzed with 10× Genomics scRNA-seq (Fig. 1a and Supplementary Fig. **S1a, b**)  Supplementary Table
Genes (64): SPTSSA, DDX39A, PRDX6, GPX2, KRT7, LSM8, NUDT14, PABPC4, EPHX1, GSTA1, MT1G, FTL, PPIH, HTATIP2, ALDH3A1, SNX6, HSPA9, MET, YBX1, FAM3C, NDUFB5, CES1, NDUFS8, GPX4, SSR4, GSTM3, ABRACL, IGFBP3, GCLC, GCLM, AKR1C3, MRPL47, COA6, CHCHD10, KYNU, GAL, ZDHHC12, LSM4, NQO1, MRPS21, TKT, GAPDH, HPRT1, RANBP1, SEC22B, KRT19, LYZ, TALDO1, RPL36A, ARL4A, CBR1, NAMPT, MRPL4, AKR1C1, MAGEA4, ALDH1A1, CDKN2A, SRP54, G6PD, SNX31, AKR1B10, PRDX1, MRPS33, NDUFA1

Column: 41392_2022_946_MOESM1_ESM.xlsx-Supplementary_Table_6-TableS6_The_signatures_of_CCI
Caption: the discovery cohort were analyzed with 10× Genomics scRNA-seq (Fig. 1a and Supplementary Fig. **S1a, b**)  Supplementary Table
Genes (188): UBL5, MIF, H3-3B, OST4, RBM39, HLA-A, TAGLN2, GPX4, SRSF2, HSPE1, YWHAZ, NDUFS6, BTG2, TPI1, GPX2, TRA2B, TPM4, SLC2A1, MT-ND1, NDUFC2, RPL22L1, CD44, HLA-B, IFITM3, RPS29, MAP3K13, EIF1, AKR1C2, NDUFA2, CCNL1, UBE2L3, BANF1, TMEM258, ATP5MF, LAMTOR4, COX7A2, MT-ND2, SNU13, CCND1, RPS26, MT-CO2, CFL1, RPL35A, MT-ND4, COX7B, H2AZ2, BSG, CD9, FTH1, BBLN, ZNF706, BAZ1A, SELENOH, PSMB3, GSTM3, FOS, CALM1, ATP5MJ, EIF4A2, YBX3, HLA-E, KRT10, EBPL, KRT17, LY6E, SSR4, COX16, CALR, NFKBIA, RPL38, SSR2, HSPB1, ENY2, RAC1, PKM, ZFP36L1, SEC62, KRT5, SLIRP, H3-3A, SOD2, COXFA4, CHCHD2, HSP90AA1, FKBP1A, NDUFS8, MT-CYB, GJB2, NDUFB5, RANBP1, AP2M1, EIF5, NDUFB1, KRT6A, RPS15, S100A11, MRPL14, IER2, UQCR10, KRT14, PPP1CB, LSM7, ATP5MC3, NDUFA13, TMSB10, RPL39, SUMO2, MTDH, CLDN1, RNF7, PSMA7, HSPA5, SAT1, ANAPC11, NDUFA1, SNRPG, POMP, GPX1, IFI27, TOMM20, NDUFA6, SRSF9, CBR1, JUP, MZT2B, JPT1, MT2A, SNRPE, SET, OAZ1, NDUFB9, SELENOW, CD63, S100A6, PABPC1, GSTP1, NPC2, DDX24, TRMT112, RPS7, PPP1R15A, YWHAQ, FTL, CTSD, TMSB4X, UBE2D2, PTGES3, ELOB, MT-CO1, COX6C, SERP1, HLA-C, NFE2L2, RAP2B, ARF1, JTB, PTMS, PSMA4, ELOC, KTN1, DDT, LAPTM4A, CYC1, NUCKS1, ATP1B3, PDCD5, PFN1, MT-ND3, SNRPD1, RPL24, PAPOLA, HSP90B1, COX5B, SNRPB, MRPL51, EMP2, MCL1, B2M, BUD31, VMP1, SEC61G, TYMP, JUN, P4HB, PGK1, C19orf53, BTG1, SLC25A5

Column: 41392_2022_946_MOESM1_ESM.xlsx-Supplementary_Table_7-Unnamed_1
Caption: the discovery cohort were analyzed with 10× Genomics scRNA-seq (Fig. 1a and Supplementary Fig. **S1a, b**)  Supplementary Table
Genes (80): PGM5, ADH7, SNTB2, PDIA4, ERP29, NAMPT, LDHB, PRRC1, ARPC2, MRS2, STRAP, NID1, XRCC5, RAB7A, A2ML1, MIF, MYLK, FLNC, PKP3, PGK1, A1BG, POTEF, PML, ERO1A, PDIA6, ARF4, FLNA, TPM4, PCBP1, TGM3, DHX9, PLEC, ANXA6, CMA1, OAT, ACTN4, RAB1A, MYH14, ACTN1, UGDH, APOA1, UBA1, GSTM3, MYH11, RCN1, VDAC3, RBBP4, PARK7, FAS, MYH10, DSG2, RAB18, ARF3, COPA, FBN1, AOC3, PRKDC, SPRR3, ECM1, MT-CYB, HSPB1, COPG1, PALLD, SCEL, ANXA1, FABP5, LUM, VDAC1, CBR1, ARPC5, ANXA5, CLCA4, PRDX6, ANXA3, LAMA5, XRCC6, TLN1, COMT, CPNE3, LAMB2
